Gene lists read by software from the paper's tables and supplementary files (Rummagene). Names were converted to human gene symbols, whatever the organism studied; row order is not kept.

Genes (11): GPR132, HHIPL1, MYBPC2, POLA1, RNF223, TBC1D32, THEMIS, THOC2, TRAF3IP2, USPL1, WNK3
Column: v1.xml-Table_2-Gene

Paper: PMC8273085
